Source: Rummagene, which extracts columns of genes from supplementary tables. Genes are given as human symbols even where the study used another organism, and not in the table's order.

Genes (5): TNNT2, SOX2, NKX2-5, GAPDH, NANOG
Column: 204_2020_2856_MOESM1_ESM.docx-4-OCT4_POU5F1
Caption: Supplementary file1 (DOCX 232 kb)

Paper: PMC7603451
